Paper: PMC11677534
Gene lists read by software from the paper's tables and supplementary files (Rummagene). Names were converted to human gene symbols, whatever the organism studied; row order is not kept.

Column: metabolites-14-00711.nxml-Table_4-Target_Gene_s
Genes (17): AIFM1, CD36, COXFA4, FOXO1, FOXQ1, GJA1, ISCU, MEF2A, MIMS1, PINK1, PRKN, SIRT3, SIRT4, SLC25A12, TFAM, VDAC1, YAP1
